Paper: PMC11525190
Gene lists read by software from the paper's tables and supplementary files (Rummagene). Names were converted to human gene symbols, whatever the organism studied; row order is not kept.

Column: 41586_2024_7954_MOESM7_ESM.xlsx-Figure_4-Unnamed_13
Genes (1218): LARGE2, VPS13C, TP53BP2, MED30, OAS3, H2BW2, INTS1, CFTR, COL6A6, C4orf54, GRIA4, UBR5, CACNG6, SEC24C, STH, LRTM3, SCN5A, CD163, FBXW11, JAK2, MED27, PLEKHH3, SETD2, ZC3H18, SLCO6A1, KCNB1, RAD23A, SBNO1, SSU72, ZAR1, MGP, MYO5C, SAFB2, DSCAM, PCSK7, ARHGAP6, SLC2A10, PAFAH2, OSBPL2, ABI3BP, ANKRD17, RASSF4, HRNR, STIM1, LRRC37B, FARP1, ST3GAL6, SLC6A11, AFAP1, ZNF273, C1orf122, KIF3C, TNF, PRDM5, LRRK2, FAM81A, PDE2A, IFNGR2, WDFY3, GPATCH8, UBN2, ABCC8, GTF3C3, RUSC2, WASHC5, FOXO1, OASL, IL1R1, FOXD2, TEK, CDKN2C, ALMS1, AHNAK2, ANPEP, LRTM2, ANKFY1, GAK, ADAMTS12, SDK2, OR5AU1, BCKDK, ZNF28, PELP1, NISCH, CCDC102B, DMD, ANKRD36C, ANKRD6, GNB5, STK32C, LATS2, ART3, CCDC50, NRDE2, ERBB2, PIKFYVE, C7, PRKCQ, CCN4, OR11A1, JMJD1C, PWWP2A, GSPT1, ABHD17C, DVL3, APC, COL1A2, CYB5D2, TTC32, PPP1R37, DNMT3B, UGT1A1, UNC80, APOH, SACS, DSP, GABBR1, ZNF91, HSPA1L, PCSK1, MTF1, CDH26, ETV5, STRBP, NEURL4, ZBTB9, STEAP3, GRB10, MAFB, SLITRK5, PPM1B, GPR180, HPN, AARD, TAS2R41, AMBRA1, VPS26B, MT1F, KBTBD4, CACNA1C, INKA1, GOLGA1, POM121L2, GTSE1, NKX3-1, ELAVL1, AGPAT2, BOC, ACVR1, BSCL2, GSK3B, CCDC66, ZNF235, NANOGNB, MACF1, SLC12A4, TMEM8B, OTOG, ADSS2, MYO3A, CCT3, SLC25A14, LMOD3, KDM5B, FOXB1, TNRC6A, CUL7, ANKRD13A, STXBP5, TBC1D16, DYNC2H1, B4GALT2, DCAF1, TMC6, DIDO1, PACS1, ANKRD42, TPST2, TBKBP1, MCTP2, SHH, DICER1, ARL1, MMP16, USP34, BCL6, LILRA4, TRIO, COQ3, KRT3, SKIDA1, PADI2, ZNF337, STARD9, EGFLAM, LIMK2, TMEM177, POTEE, CCPG1, FLG2, VWF, OTOGL, SMARCA2, WASL, TRIM62, SON, TRANK1, TOP1, ICOSLG, SLC75A1, NPIPB2, CHRAC1, C6orf62, PNISR, SLC9A9, TMEM200A, FNBP1, ZNF254, EPPK1, CCDC7, RPF2, P3R3URF-PIK3R3, CHCHD7, CBX3, GAS2L2, KCTD18, CARMIL3, BPIFB4, EVC2, INHBE, MAP7, PDZD9, MPHOSPH8, PCDHGA12, CAPN10, MBTD1, ERICH6B, MAPK6, PREX1, MAD1L1, TBC1D2, EYS, BRD10, TEP1, PDGFRA, TOP2A, OR51B5, CHD3, BTBD7, CITED2, ARL14, LHX5, LRCH1, TSKU, MED14, MYO16, MYH13, TM9SF4, CALR, NYAP1, MSC, RASSF10, ATP8A2, HMX2, DNHD1, UST, FEZ1, DNAH17, OR51M1, ECE2, KATNB1, CLEC16A, TCF20, POGLUT1, CLIC6, KCTD20, PLIN4, USP54, ARHGAP45, KIAA0825, TEX2, ZNF318, LYST, PCDHA5, MTMR2, MIDEAS, ZNF571, ZNF708, AS3MT, MAPKAPK5, WRNIP1, RHOBTB2, MDC1, AKNA, SLC16A14, LIPN, SLC27A3, ZNF729, FHIP2A, RBM6, ZNF217, PREX2, LRRC40, ZNF620, MS4A12, STAT6, OBSCN, FRG1, AFG2A, NAV3, TTBK2, AP3S1, SOX11, MLEC, FUT3, PLEKHH2, NEFM, AKAP3, FLACC1, PLEKHG4B, CRYZ, SEC16A, LAMC1, BMP8B, RAVER2, FOXE1, ARHGEF40, KCNS1, KMT2C, MRPL49, MUC17, PCDHGA4, CAPN7, SPAG17, CATSPERT, RPS14, PRF1, ELN, RUBCNL, DACH2, ATP11B, YKT6, PLEKHG6, KIDINS220, ABCC1, SOCS5, TSGA10, RBM47, IK, IDI2, RMI1, SAMD4A, HRH1, TG, ZNF439, ACSF3, LRTOMT, BLTP3B, EXOC2, ZNF778, ZFP64, FAM120B, CLCN2, APOB, BCL2L1, CDHR5, EBF2, SPTBN4, ATP1A2, YLPM1, RUNX1, TDRD15, PRR12, LSM14B, GABRA3, ZFAT, KCND2, RGS13, EPHA6, METTL4, GPR55, HLA-DQB1, AMER2, TRAPPC11, SLC25A18, COPB1, SCARA3, ZNF493, ZNF197, GPI, PRPF40B, RNF31, EI24, FARP2, SHROOM2, CCDC18, N4BP2L2, CFAP157, ZC2HC1A, NUP188, THBS2, COBL, CCAR1, SLC25A52, SIN3A, PNPLA6, OR10W1, SETX, DIPK1B, LRRC4B, SF3B1, IFTAP, CCZ1, ADAM21, ADAMTS17, DAPK3, MMP25, FILIP1L, PCNX1, NBAS, SDHA, HS3ST5, KRTAP5-11, PALMD, UBXN4, PRKRIP1, IL5, SLAIN1, CLTCL1, NLK, ARRDC4, IL12RB2, WDR81, ERN1, ZNF804A, LAMA4, UNC13C, AFF2, ARL6IP6, HECA, KCNH5, SOX30, MTMR3, CTC1, MED16, ZSWIM8, FOXH1, TRIM51, FJX1, POLQ, KLHL15, TRIB1, GPR35, PNPT1, PRPF31, PON1, LAMA1, KCNS3, CTAGE9, SIGLEC1, SHISA9, MAP1A, POU1F1, ARHGAP18, RAD51AP1, SH3GLB1, ATP1B1, AOC1, HEATR1, IGFN1, TENM3, SLC25A39, PLCH2, CFAP221, RUSC1, PRRX2, BRME1, JPH2, FLG, CENPH, TAB2, ARHGEF1, SOS1, OMP, ZNF678, ABCC6, FAM124B, KHNYN, BTNL2, ZNF652, WDR76, ODAD1, HERC1, ZNF532, C2orf81, CT47B1, AHNAK, MYH14, CSMD3, MLLT10, ABCC5, UQCC1, TCERG1, KMT2D, KRT16, MTSS1, GABRB3, CTCF, COL11A2, VCF1, ZFTRAF1, NEK9, KBTBD2, ECD, HS3ST4, CNST, UBA52, SGCA, MIA3, VEZF1, ATM, ZNF616, NFXL1, IGSF5, RHBDF2, INSR, TTC3, TTC34, CACNA1D, IL18, ZBTB40, GRIN1, ZFYVE28, WDFY1, DCHS2, SFPQ, FOXB2, CLSTN3, H2AC1, MCAT, SP8, GRIA1, FAM13A, RELN, GALK1, CASS4, NCOA6, OBI1, ZMYM3, COL15A1, FOXJ1, FAM174A, BLM, PSD, CASZ1, PRKAG2, TENM2, GALNS, MYPN, ZNF12, CCDC62, CFAP99, HSPA4, DCTN5, SRCAP, SDS, CREM, NKX1-1, MAK16, MYO15A, PRG4, KRTAP4-3, ATP5MF-PTCD1, PCDHB6, CDR2L, POLI, ZNF655, CUL5, INTS9, LAMC2, EXOSC8, EMILIN2, DNAH10, SEC23A, ZSWIM6, PSTPIP2, SERPING1, DOK2, ACTRT3, USP28, NME4, NDC1, IFI16, CWF19L2, ARHGDIB, SLC5A4, NGEF, FASTKD4, COL18A1, TRIB3, SLC45A1, TAGLN, HUNK, CIART, GNA13, SZT2, ERICH1, TMEM217, POTEG, EXD1, ZFHX4, PTPRM, SLC5A2, RIPOR3, AGAP3, TNK2, ZNF212, SLC44A4, OR7E24, SH2D2A, LIG3, ZNF575, ANKRD34A, ADAMTS3, RERE, KDM5C, CEP350, HHIPL1, SNX20, FHL5, ELL, TIAM2, CRB2, RARA, ZNF90, C8orf82, UNC13D, SPICE1, MVK, GH1, SCG2, OR7A5, RNF43, DBNDD2, ANKRD50, YDJC, THNSL2, PGBD5, PSMA3, ZCCHC7, LMBRD2, UBQLN3, WNT16, ADSS1, URB1, CDK2AP1, ADNP2, ZNF107, UPF2, OVCH1, GNAL, CARD11, SPRR3, KCNG2, GOLGA6L1, CSNK2A2IP, WDR59, MUC16, RPL26, SLC25A22, AUTS2, TFDP1, U2SURP, SEC31A, VPS53, SPOUT1, GLYAT, HSPD1, RRP8, FCER2, TMOD2, NCAM1, ZNF611, STOX2, PPEF2, KDM4E, KATNAL2, ZNF784, SETDB1, INO80, PIK3CG, TENT4A, SYNRG, ARHGAP31, RP1, ZNF423, PRODH2, ANKRD35, BRINP1, CAVIN4, ZFYVE26, RNFT2, MPND, GEMIN2, UEVLD, LGR4, YEATS2, GPR61, BMP2K, OSBPL10, EXT2, RSL1D1, PRSS54, BBX, DST, CCDC169-SOHLH2, TPMT, YBX1, UBA5, WHR1, CFAP54, ARHGEF3, CUBN, LRAT, SYTL2, CD1A, EFCC1, RAPGEF2, EIF1AX, BCL2L10, ZSCAN2, SLC8A3, TSEN54, PLPPR2, SCN4A, REXO1, MMP17, SERBP1, SPC25, SCN3A, PFDN4, SEPTIN3, SELPLG, TRPM1, ARHGEF17, TMEM131, ZNF865, FREM2, DOCK8, TGM5, HSPB9, NEK5, FGD5, BRD4, PPFIBP1, ABL1, ZNF679, KYAT3, WEE2, SPART, TUT4, ENAH, ATXN3, PDCD6IP, UNC79, SPIRE2, ORC1, RARRES2, GPR149, NT5E, PRH1, RCVRN, SLC22A13, MROH2B, CDH23, SNX1, PPP6R1, NALCN, CDRT4, CTTN, SRSF4, DEPDC4, DEAF1, FRS3, GAR1, SWSAP1, SKOR1, CUX1, EHBP1L1, WT1, HPS3, DNAJC13, SPEN, CARS1, ALAS1, ARHGEF5, FER1L6, KATNIP, SPZ1, ERV3-1-ZNF117, COPS5, BOD1L1, FBXL22, ZNF77, GLMN, NPIPB11, EPHB4, KCNAB1, PCDH8, ARFGEF2, SF3B3, ZMYND8, ATMIN, SPRED1, ZBTB18, TP53, DRC5, APAF1, QRICH2, PASK, AEBP1, FAM43B, ADCY7, ANAPC5, NOP53, NADK2, ZNF541, PCDHA3, TEX10, TECTA, MYOF, KLHL22, ADGRL1, LGI4, HRAS, STK33, TENM1, CPSF6, RC3H2, ABCB7, OR5B12, ESD, EPHA5, MYO7A, DAGLA, TTC6, ACO2, TXLNB, NLRX1, KAZN, PHIP, C6orf132, SMPD1, PRKD1, SAMD4B, NRG1, SLC12A3, NBPF3, HCN2, MARCHF11, XXYLT1, PTPRD, GUCY2D, ASGR1, PIK3C2A, TGM7, CYP2A6, FRAS1, GSG1L, CCM2L, BDH1, FGF5, MORC4, NCOA3, TRDMT1, EIF5B, COPS6, FAT1, PTPRB, PCDHB16, POLR2D, HSD17B4, ZNF300, FDX2, ASXL1, FIGNL1, PODXL, ACSS2, C1orf141, DKK4, ZFR, SI, ATP2A1, SEL1L, PDCD11, ABHD17A, MAFA, NUMB, ADGRA3, CFAP46, ANKFN1, SOX10, GDAP1, PTK7, SPSB4, CACHD1, SOS2, ARK2N, FHOD3, MARCHF6, ATP9B, SOX21, PAWR, CSRNP1, FAM53A, KIF4A, NRN1L, SLC10A3, SLC23A1, CUTC, ZNF512B, LRRIQ4, SYTL4, FSCB, GBP1, AP2A1, CASKIN1, MTCL2, CACNA1E, FAM149B1, SLC45A4, PALLD, POLE, C1QTNF9B, SYNJ2, ABCB8, ENO4, SERPINB2, OR10A5, BTBD9, MATN2, ITPRIPL1, IRX6, ADAMTS7, MED1, DMXL2, ARHGAP39, LGALS2, GTPBP2, WDR44, PCMTD2, RASA1, ZC3H12C, KRTAP1-3, DOP1A, GATA4, SIM1, BAZ2B, EHMT1, DGKZ, DHX8, CREBBP, ANKIB1, RREB1, SPINK5, MLXIP, TNS1, COPA, PTPN21, ARHGAP11A, HOXC12, NOBOX, RBM12B, TOM1, CHEK2, CYP1B1, WWTR1, TMEM248, HK1, REXO5, PARD6B, GLDN, NDUFB6, COPS4, PPM1E, LRRC61, ZNF37A, PRAG1, SPATA31H1, ETV6, ANKDD1B, TTN, FBN1, LIG1, TSNARE1, C1orf167, SYNGAP1, ZIC3, WIPF1, ZBTB4, POP1, TRPC4AP, TRMT61B, RAD21L1, TANC2, OLFML2A, ZC3H13, PRDM10, STOML1, RBBP6, RPTOR, AGBL5, PHLDB2, KCNN2, USP17L2, CYP4F12, FCHSD1, MSL2, OR5A2, TMEM106B, SLC9A2, ACP3, MAP3K5, ZNF648, NBPF19, RAP1GAP, C2orf42, BRIP1, HDLBP, GABRR2, ZNF735, KLF6, MYOM1, USP13, POU2AF2, NPY4R, CLASP1, OR4X2, HAGH, MRPS17, CCNI2, CPXM2, NTN3, NLRP3, CNTLN, FGFBP3, TUBA3C, KRT1, RIC8B, TMEM254, KRTAP4-7, HAS1, ABCA1, ST8SIA6, TBX19, MUCL3, PARM1, NLRP8, DPY19L4, SYT17, CC2D2A, GALNT3, SCN2A, MYBL1, UBR4, FAM47B, NCOA4, ATF4, SIAH1, TIFA, GJA1, FANCM, RABGAP1L, TP53BP1, INSYN2B, RNF213, CHST1, PCDHB10, WNK3, ZNF551, SDK1, PHF12, HNRNPA0, MED13L, ZNF804B, ARHGAP35, STXBP5L, MMP9, GTF3C5, PGAM5, TLN1, KDM5D, KMT2A, TCF7L2, DCDC2C, PAXBP1, RFNG, ZNF653, SLC18A1, ZNF813, DDX56, NANOGP8, UBAC2, CUL9, ME3, ARHGAP25, INHBA, PSD4, BNIP3, EXPH5, FRY, OR10D3, ANGPTL4, ZC3H14, CPD, ATP10D, ALDH2, DCAF4L2, KRT15, RO60, NUP62, KDM6A, PSAP, TTLL1, TM9SF3, PRPF40A, GALNT18, FAM47A, COX6C, GBX1, TEX264, DLX2, GLUL, SOX5, TADA3, CSF2RA, GDF15, NECAB1, SETMAR, H2AC12, CCDC125, PCF11, NIBAN1, UTP25, AFG3L2, NUP93, OR52L1, KRT10, PIAS2, TCOF1, PSG8, CCDC186, ZNF716, OR14A16, PRICKLE3, CBL, MUC3A, SSH2, SMCHD1, FAAH2, COG7, TGFBI, NOTCH3, PCDHA4, QNG1, SIX5, SNX8, SETSIP, ROBO1, ABTB3, PKMYT1, SNRNP25, PPIL4, JADE3, ZFP37, IGF2R, IVL, HAUS4, PKHD1L1, OR9Q2, ICE1, NCAPG, SMARCA5, TRIML2, C4orf50, DYNLRB1, ADPRM, SLC9A8, NME8, SLC41A1, MAT2A, ERMP1, ERCC4, ZNF136, EPHB2, XIRP2, KCTD4, OR56A5, ANKHD1, ZNF649, FOXL2, LRRC37A, OR4P4, USP7, ANKRD52, TCHH, AP3B2, ZNF43, TMEM86A, GPR179, GPS2, SLC22A1, MIER3, TTLL4, MEPCE, CSMD1, PDE11A, NFS1
